Paper: PMC12232062
Source: Rummagene, which extracts columns of genes from supplementary tables. Genes are given as human symbols even where the study used another organism, and not in the table's order.

Column: 12935_2025_3823_MOESM7_ESM.docx-0-HIF1α
Genes (10): CTNNBIP1 CD177 GMPPB HRH1 HSPA1B GATA3 HSPA1A ID1 HSF2BP CDK18
